Paper: PMC4668234
Gene lists read by software from the paper's tables and supplementary files (Rummagene). Names were converted to human gene symbols, whatever the organism studied; row order is not kept.

Column: v1.xml-Table_5-Cytokine
Genes (7): IL4 IL10 IL2 IL6 CCL20 CXCL1 CCL2
